Paper: PMC10353998 (part 11 of 25)
Gene lists read by software from the paper's tables and supplementary files (Rummagene). Names were converted to human gene symbols, whatever the organism studied; row order is not kept.

Column: 41467_2023_39965_MOESM7_ESM.xlsx-WTvsR634Q_RI-Unnamed_1
Caption: to RBM20-WT iPSC-CMs, we employed rMATS33. We observed fewer differential splicing events in P633L-nuc (23**4**)  Supplementary Data 4
Genes (2291): TONSL, RAB37, CLCN2, CDIPT, SPSB3, AAMP, DBN1, B4GALT3, MYSM1, MAN2C1, PPIG, ZDHHC12, PSMA1, FAM50A, EIF5A, EXOSC9, SLC38A7, SF3B1, RPS3, PRX, TCIRG1, MST1, KMT2D, CKB, AMZ2, ZNF385B, PYCR1, HLA-DMA, PSMD8, APBB3, NKIRAS2, RABGGTB, RWDD2B, LSM7, ULK3, SIGMAR1, RBCK1, IFT140, RGP1, SUOX, GINS4, BTN3A1, HNRNPH3, LDLRAP1, GORASP1, RNASEH2B, DNAJC7, DLG3, ARGLU1, FDX2, ABHD16A, RALGDS, SELENOM, INTS6L, S100A13, RNF213, TRMU, ANXA5, CASP1, DMAP1, FAHD2B, PDCD2L, DGKZ, WDR81, MPDZ, CCDC88A, RANBP1, SETD4, FAF2, LAS1L, ETHE1, FZR1, PTPN18, MAPK7, CASKIN2, NOC3L, SETD5, CDK13, RAD50, ACY1, NBPF14, ZMIZ2, UBE2D3, OPLAH, RABGGTA, FTH1, CCNK, MTMR2, CDIN1, VMA12, NELFCD, SELENOS, R3HCC1, UPF1, LEMD2, CHMP2B, TEPSIN, TMEM33, NR1H2, RPL31, MAP3K1, A2M, SGCE, NPHP3, PNKP, CNTROB, RUSC1, CELF2, C1D, ZNF598, YBX3, TRIM28, KRIT1, PIN1, OGT, PSMB4, TPCN1, TRAF4, SULF2, PSMD12, SPAG7, MEGF6, FBRSL1, GRSF1, PKD1, P4HTM, STOML2, CDK4, KIF22, PEAR1, MYL7, HEY1, ATF3, CTPS1, EHMT2, BCS1L, CSNK2A1, SLC44A2, XPO1, PLOD3, HLA-A, ATRX, LTC4S, BRPF1, ADAMTS1, TMEM120A, ZNG1A, KDM5D, EIF3M, BICD2, STX18, B4GALNT4, DNAH10, C9orf72, UBC, SSRP1, TRNAU1AP, P3H3, DDX19A, CACNA2D3, GFAP, B3GALNT1, CCDC9B, CEP120, PRICKLE4, ZFC3H1, AHCY, YDJC, CNBP, TCF7, GGH, RPAIN, SSB, NOL8, TLN2, SFT2D1, CUL7, FDXR, TIMM21, ACTR10, EIF3G, PINK1, POLD1, BAX, MYO9B, ILF2, NELFE, GDAP1, FBXL8, FAM133B, DCTN1, PLPP5, MED25, PPME1, MPDU1, RPP21, RGL2, RAB26, SRSF1, ELMOD3, NADSYN1, SRA1, ELAC2, TGOLN2, APBB1, AQR, HDAC3, EXOSC2, CPAMD8, ATG3, TTC8, BRD2, ZNF208, EXOC7, TRPM7, DUS3L, CARS1, IGF2R, ITGA2B, BRAF, RPL3, MIIP, FAM241B, RPL19, G3BP1, SLC9A5, FLII, GLYCTK, OSBPL7, SEMA3B, MUS81, RPS27L, SRP54, TRPV1, CDC37, ZFAND2B, TCF3, PBXIP1, MED17, CCDC183, DNAJB1, CCAR2, TBC1D25, PNPT1, PSMA2, PRRC2A, GSAP, BOLA3, RNPEPL1, NDRG2, IRF9, ADGRD1, OS9, CAPN2, NBPF9, C1orf159, ZMYM3, GRK2, ACAD11, DECR2, ADHFE1, NSG1, TRERF1, DNAH11, PLXDC1, SPACA6, SLC26A6, MYL6, PSMD13, DDX39B, LPCAT4, KRTCAP2, CCDC125, CAPN3, VPS13D, DOCK6, NID2, CDCA2, MYO1F, CYB5A, CCNG1, EFHC1, USP16, SHMT2, CLN3, CREBRF, TRAPPC11, RPS15A, GUCY1A1, RPS15, NDUFS3, HSPG2, NAA10, NDUFA11, ABCD4, ADCY6, AMT, GBA1, PSME1, SRSF4, KRT18, UCK1, COG2, CD151, KATNB1, POGZ, DDX18, SLC39A9, MICAL1, EXOSC8, ZNF10, SETMAR, SCRIB, PKD2, FLOT1, HPN, F11R, GALE, SCARB1, ATP1A3, NSMCE1, BCKDK, GLYR1, RPRD1A, DDX24, RPL18, ASPSCR1, PER1, MRPL23, COL3A1, RPL18A, CAST, DPAGT1, TMEM218, XBP1, MSL3, THUMPD1, VDAC2, FAHD2A, IFT88, CC2D2A, RAVER1, SZT2, MTUS1, SAP30BP, SUPT7L, KAZN, SMOX, ADA2, MFF, GTPBP2, MAGIX, MICU2, GAK, ACTR3, JMJD7-PLA2G4B, TRMT1, PTP4A3, GFUS, COL1A2, PPP2R2A, LLGL1, ZNF266, EPHA1, ZC3H18, RBM5, GSTK1, PEX1, PACS2, MSTO1, HIRIP3, HSP90B1, IFT22, CPT1C, SPTAN1, DALRD3, GAPDH, RAB24, ITPRID2, OBSCN, PTDSS2, LMNA, POLE3, NFE2L1, IFT27, PHPT1, RNF126, ILF3, USP15, NMRAL1, UBR1, RPS6KB1, ULK2, POLR2G, PHIP, C8G, BTN3A2, POMZP3, TOP3B, ALKBH6, SLC33A1, ATAD3B, ZNHIT6, LAMP1, PSME2, ADA, SEC14L2, PARP9, IMP4, DXO, NDUFV1, PELP1, PMPCA, VIM, GSS, ANXA2, PITPNM1, PRP4K, EML3, STX16, PSMC3IP, HDAC10, UBXN6, TTC5, NT5C, LUC7L, CARS2, BDH2, ABCA7, ARHGEF39, RPL11, PTK7, PPIA, CUL9, DNAJB2, TSEN54, LIN37, CDCA7, NUCLEOLIN, RAD52, PCYT2, FAN1, FNDC4, CBLB, LAMTOR5, NUDT17, NFKBID, POGLUT2, IFI44, TVP23C, NOP2, USP34, ZSWIM7, NPEPPS, PTPN21, RANGRF, ELF3, GTF3C1, DNASE1, PTPRF, AASS, ALDH4A1, GRIP2, USP39, TLE2, CAPZB, PCK2, MED8, KCNH2, NUDCD1, GBP3, ATAT1, TTC12, EED, DDR1, HTT, SLC7A6, ADAM9, BLVRB, GON4L, PCCB, ELOVL1, CLEC2D, ABHD11, SLC25A3, C9orf50, WDR19, CDCA5, SELENBP1, MIER1, PNCK, DNM1, TMEM107, WWP2, MKS1, EEF1A1, HSPE1, ATP7B, CIAO1, IL32, DNAJC11, CCDC180, DDX41, KMT5C, GTF2H2, ZDHHC5, VPS37A, CREB3, SCAMP2, CEP192, ATP6AP1, GNAS, NOP53, ATXN7L2, RAD51D, PSMD2, DHRS12, DDX46, UROD, CRIP2, CACNA2D2, GPATCH2L, STK40, NUDT22, SSR4, MCM3AP, SDC3, ATG4B, RPS24, PQBP1, RBM39, GABARAPL1, PLSCR3, PHF12, ATG13, LZTS3, NF1, C1orf174, TP53, RBBP7, FBL, COPA, KANK1, KPNA2, PRKAG2, FMO5, EIF4G1, RND1, TNFAIP2, ADAMTSL1, BRMS1, POLG, BCO2, TCF25, SRRM2, G6PC3, CEP95, RPL28, TBK1, YARS1, MAT2B, LLGL2, RNF10, IRF3, PPP2CB, RFNG, TRAF3IP3, ZMYM5, RPS28, TRMT13, KLHL21, HDAC7, CDK16, MAP3K6, RAD9A, ABCG1, DAP3, EFCAB7, MMS22L, EIF1, STAR, MOB2, EFTUD2, MEN1, CUEDC1, FBXO9, SLC2A3, HLA-B, STX10, IQCC, FNBP1L, PIP4P1, EHMT1, SCNN1D, PTPRS, RABL6, FLAD1, PLD2, LSR, ZNF655, WAC, HSPB7, C1orf35, DENND2B, COL1A1, LRP8, CTSA, PSMD4, STK16, ARID5A, CTSK, FASTK, RPGR, NR1H3, TBCA, MTHFD2, HYPK, DVL3, MFAP4, ZFAND1, DDX17, MYH7B, SMARCC2, VPS16, TMEM214, COL7A1, PPP2R3B, RPS16, NKTR, WHRN, AP1G2, DDX23, GTPBP4, H2AZ1, USP20, PRKAG1, CRACR2B, ANXA4, PABIR3, ECHDC2, LIMS2, ZBTB17, MACF1, TNFRSF4, AQP3, SSH3, PLK2, LONP1, LCOR, LTA4H, ECH1, HDAC6, PREB, THADA, NIP7, ARID1A, SLC37A4, CTSD, TNFRSF10B, P4HA2, TFG, UBXN4, CTU2, RPS11, ABHD14B, CHRNB1, HPD, ATOSB, MTA1, HNRNPLL, HEXA, UBE2Q1, SLC12A4, WHR1, G3BP2, NAA25, TPM2, YIF1B, BBS1, CYTH2, PCNX2, HTRA2, PNPLA2, ATG4D, MXRA8, GBGT1, FN1, GNB3, CNST, DPM2, HGS, JAK1, MRPL4, HARS1, SNRNP25, HK1, HNRNPM, NPR2, TMEM222, DLG4, RNPC3, EPS8L1, SEMA4B, WDR12, TMEM106A, NEK1, SOD2, GLA, NAA40, DYNLL1, FUS, CELSR3, SNX16, PRPF31, ALAD, SBF1, RPSA, GET4, SHKBP1, PCYT1A, NUP214, MZF1, ZSCAN25, DISP1, PRDM5, MYD88, TM7SF2, RPL13A, PSMB10, RBMX, SLC22A5, IPO4, DUS4L-BCAP29, OCIAD2, SKIC2, NUMA1, BMAL1, LZTFL1, AVIL, ZKSCAN1, CENPV, ARHGAP9, UBA5, TMEM205, MAP2K2, ANKRD28, RPS27, BRD9, KLHL35, TTC14, RGS2, CD36, MBD6, COMMD4, PAN2, TUBA1A, CARD8, FBF1, GPS2, MATR3, DNMT1, EIF3I, ACTR1B, ZNF446, CCDC24, PLCD1, SLC29A1, ORC2, TRIM16, NEXN, TSPYL2, CRYAB, MROH6, WDR24, TTLL3, TMEM41B, HNRNPUL1, SLC2A1, RELL2, THAP7, NT5C3B, THOC1, TERF2, ACTG1, EFNA1, SNX27, TDG, PSMA4, CDC42SE1, ZNF232, SLC25A39, NICN1, NTRK1, FKBP2, ZNF711, OSGEPL1, JTB, VCP, TRIP10, RUVBL2, EPS8L2, ABCA2, BRF1, FKRP, CHKB, COQ6, UQCRQ, SNAP23, GDI2, RHOC, ARHGAP21, TYMP, TMUB2, DARS2, CDCA3, ARHGAP23, EIF4G2, GTF2F1, STAT6, CNOT3, DDX5, INPP5J, MTX1, TRIM69, KDM2B, TIAL1, CDC23, ZNF653, FSCN2, ILK, INPPL1, ABCB8, HNRNPH1, KDM3A, NUDT6, DCDC1, SKP2, MAPK10, PRKRA, MAGED2, CFAP410, DHX37, FXYD7, SYMPK, PDE4DIP, GMPPB, MOG, PFKM, NAGPA, CLCN7, PTBP1, ZNF181, FGD3, ACO2, CPSF7, MAD2L2, HSPA9, PRIM1, SSX2IP, PLEKHA1, QTRT1, MRPL20, FLT4, NDUFA10, PMM1, HADH, ARHGAP32, LIME1, ADAMTS10, METTL4, B4GALNT3, CCDC78, TTC23, MYO15B, MCRIP2, SPAG4, TSPAN17, ACBD5, STX4, POLK, RPL38, ASPG, PLXNB2, HERPUD2, MRPS22, SEC13, DOCK9, ITGA10, ATP5MC1, GNB2, MFN2, KLHDC2, METTL17, TTC31, HYOU1, EGFL8, SRSF2, HDGF, UBE2T, PA2G4, RPS23, ARHGAP4, RETREG2, SMTN, FCHSD1, NECAB3, CNPPD1, GATM, EGLN2, ERICH1, SNX17, SLC9A6, PHF19, CEP170, RELT, ACHE, PLD3, SRSF7, PARN, DGCR8, NOSIP, BOC, CAPRIN2, DGCR2, CCDC82, SAMD8, AUP1, EXOSC3, GARS1, COMMD3, RBM45, TMEM234, MTHFR, CLMN, PPOX, MAGED1, BAG6, BTBD3, POP5, NMT1, HCFC1R1, SNRPE, CYP51A1, SEC24C, OAZ1, PHF1, TNS1, ZFYVE19, FXYD1, MAP4K2, SIRT2, NCLN, ABL2, MOCS2, HEXD, PDCD6, SMARCD3, SGTA, COL4A1, ADSL, ZWINT, OVGP1, C21orf58, RRM2, CIT, PCSK7, MBNL2, MARS1, PHC1, RASSF7, P2RX6, CHD6, HNRNPA3, AKR1C1, CTCF, HAAO, FAM219B, PRODH, CYB5R2, FTSJ3, ATP13A2, ZNF76, SRP14, INTS11, HLA-C, AP5Z1, LRRC57, RHBDF2, PPM1F, COP1, CRELD1, DPP3, PICK1, TNFRSF25, CMTM4, PODXL, TBC1D20, SAMD4A, DPP4, DYNC1LI1, PILRB, MSH5, EME2, WDR46, SREK1, CPSF1, TMEM259, PCBP2, ALOX15, CEP290, LAT, NARS1, MTMR11, TMTC4, PIDD1, NUDT5, SIDT2, ITFG2, XPNPEP1, DUS1L, GABRG2, FHIP2B, DLG1, COL9A3, MFSD8, CXorf38, IDI1, MAP2K7, FES, CNKSR1, MTA2, TTC19, RBM8A, ESYT3, ANKHD1-EIF4EBP3, ADAM33, NSUN5, C1R, POMK, MLXIP, YJU2B, PHB1, TUBA4A, ARL6IP4, CARM1, JAG1, RRP12, MAEA, OXA1L, CHTF18, FGG, PRR14, ATR, SHFL, SLC25A1, TMSB4X, RCHY1, GTF3C2, STARD3, SYVN1, CTSF, USB1, DDX27, YBX2, RPL14, PCBP4, PRMT5, IKBKB, FARSA, ZBED11, ZNF226, MSL1, HDAC1, ERLIN1, ENDOV, TMEM126B, RPS13, PARP10, PHYHD1, SHISA5, HACL2, MOV10, NARF, DDX51, ARHGAP35, LIG3, PIGS, TSPAN32, EPB41L2, MUTYH, ATP6V0B, NAPRT, MFAP2, WRAP53, BECN1, SEPTIN3, CPLANE1, OTUB1, DNAJC2, UBXN1, DNAJB12, FANK1, PIK3C2B, ALDH3A2, ZNF593, APTX, TRIM22, PPM1M, DHRS1, CD46, MED12, CHD4, STRA6, CSPP1, BHLHE40, AIFM1, MARCHF6, PLAGL1, PTTG1, CPT1B, ANKS3, TK2, CSF1, AEBP1, RPL7A, PPIL2, GTPBP3, FCSK, ISYNA1, LYPLA2, DNAH1, SEC14L1, TRPC4, HMBS, AMHR2, PTCH1, TRAPPC6B, TRIM45, NUP88, RAB34, CHD8, RPL10A, RNH1, ERCC2, PRR11, ANAPC5, PPP1R16A, CDC40, KTN1, CUTA, TRIM33, DERL2, YKT6, OLFML3, IFRD2, QRICH1, ITGA5, HAUS5, CYB5R1, ARSA, KHDC4, HDLBP, RUFY1, ADCY4, ASXL1, RPL17, ETV1, PDZD7, SHPRH, ANKRD13D, TJAP1, ZFYVE26, HDAC8, XAB2, EIF5, THOP1, SLC3A2, SSBP4, ARHGAP45, DNAJC4, MROH1, MYH11, NSMF, SLX4, ZNF3, MMS19, SEC31B, TM4SF1, DCAF13, SMARCE1, HNRNPA1, COQ8A, SNRPA1, PLCB2, BTF3, RREB1, SLC6A9, CTNNB1, MARK2, INO80E, NSMAF, AK2, NDUFB10, RAN, PSEN2, ADCY3, DNAJA3, LAMB1, RPS20, TNS3, REC8, LARS1, FOXP1, IGSF9, NUBP2, SNX15, IDE, KRABD2, ING4, TAF1C, PHGDH, ZC3H11A, MLX, TKFC, AKT1, ANK3, GMPPA, TPP2, NRBP2, AZIN2, NIT2, TIMM17B, KIZ, SPDYE5, MFN1, EIF6, MAST2, CAPN1, MLST8, ELMO2, DDX1, RPS7, TASOR2, STARD3NL, CTSH, RPS2, GUK1, NONO, PWWP3A, TRO, POLR3GL, KAT6B, ARFGAP1, WDR97, HIP1R, RGS1, CENPT, TMEM141, LRCH4, PTGS2, ALG9, HOOK2, PPP2R5D, CCDC159, NAT9, RINL, PLEKHJ1, QARS1, PHKG2, RAB7A, CIRBP, SLC16A3, PRICKLE3, PTBP2, CETN2, HNRNPL, LSS, TMEM185A, APBA3, NFKBIA, TSC1, TGFB1I1, AKAP8L, C2CD2L, COASY, WDR13, SLC2A6, TMEM184A, CELSR1, KCP, OGG1, RPS10, ATP5PO, EFEMP2, PPP2R1B, EPCAM, CIZ1, MAU2, NUP62, CYBA, NPHP4, UCHL1, TWF2, TINAGL1, SLC10A3, RHOT2, HINT1, TINF2, KIF5A, CEP131, MMP11, LRTOMT, FIG4, EML2, ESPL1, CSTPP1, NDRG4, STMN1, SHANK3, CASP2, TNRC6A, ZBTB35, CLK3, TAF1D, GOLGA2, CIMAP3, KDM5C, PMEL, IDH3A, TCEA2, RTTN, MKRN1, NEDD4L, DCXR, YIF1A, TMEM94, NFATC4, PDE4A, TBL3, ZSCAN21, ITGA3, CCT8, MITD1, C8orf33, CYP3A5, TAMM41, KIF5C, ZMYM2, CANT1, MCAM, P2RX4, STIL, RPS9, DTX3, NEIL1, COPB2, NPM1, NEK5, TARDBP, YIPF3, RBM6, CD9, OTUD5, IGHMBP2, PISD, SYNE2, MINK1, FTSJ1, PRPF40B, MOK, OSBPL2, TMEM147, E2F4, ERBB3, EMG1, SELENOP, DAPK1, AMDHD2, PLEKHG5, ANKZF1, FZD6, GPD2, EPC1, SRSF5, DCAF15, SPINT2, DPP9, REV1, MRPL2, ZCCHC8, LRRC41, PTPRN, COG4, TRPM4, SMARCA1, NOL3, RIOK1, SDK1, PTMA, SLC7A6OS, DENND4C, GADD45B, PCDH18, KIF1A, DHX38, N4BP2L2, PGGHG, RNF220, TANC1, VPS13B, BAIAP2L2, NBPF12, SLC35H1, KLHDC4, DEDD, ZFP69B, TPM4, HELLS, IL17RC, IRF7, RIPOR1, PRMT2, IFFO1, USP21, STK11, DDIT3, FBXL6, CDK5RAP3, BUD23, BRAT1, STING1, SMIM7, CRTC2, ESYT1, CLPP, ABHD14A-ACY1, CYB5D1, SLC12A5, NDUFB9, EIF3D, AXIN1, PGAP1, WDR48, ARL16, STRADA, ABCB6, SUSD2, MICALL2, ISCU, CELSR2, TMC6, KIFC2, GTF2H4, TSLIG2, RNF207, RPL10, C19orf33, NDUFAF7, COPS3, NEMF, EWSR1, ADD1, TAB3, SOCS2, NOP56, SFI1, UNC45A, PPP1R35, CC2D1B, USP42, MCM7, CSK, PIGQ, RPL37A, BAIAP3, SPECC1L, INTS8, PSMC2, HSPH1, ATXN2L, STAT2, EPSTI1, NEK9, PTPRM, EIF3E, MAPKBP1, PROSER3, CDK2, OGFOD2, ZNF333, TAF9B, PDGFC, PHAF1, XRCC1, ADAR, RBM33, MXD3, FANCA, ITGA7, EIF4A1, CD82, FADS3, UBL5, NDUFS7, ZNF577, CLK1, SEPTIN4, PPP1R12A, SLC2A4RG, ADARB1, PSMC4, C6orf136, PGAP3, PDHB, EPN2, TGFBI, SPMIP5, ASAH1, PML, ARAP3, PABPC4, SKIC3, GBF1, DDB2, TMEM161A, TRIM2, OXSM, MVD, MRNIP, CHMP2A, DENND5A, KCNAB2, ZDHHC4, PDLIM4, VPS51, KIAA1217, DHPS, ADM, STARD9, PLEKHG3, LRP1, RPL8, AQP10, ABCC10, RALGAPA1, SIRT6, INTS6, PSMC5, NR2C1, PHB2, ALS2CL, PIH1D1, RAB11FIP1, TMEM208, DPH7, P3H1, USP5, STAT5B, PGAP2, TCOF1, CDK11A, E4F1, SGSM2, PSRC1, B2M, ZCCHC18, SLAIN2, RPS26, ADAM17, VPS26C, DRC4, RPL13, NBPF26, MARF1, SORD, ACAD9, FGFR1, USE1, ASCC2, TMEM175, FLNB, NUDT8, RSRP1, CSNK1G2, PPIE, SLC47A1, UQCRC1, TMEM191B, ADCK5, POLR2E, NT5DC2, RPLP0, TRPT1, METTL5, ARFRP1, DRG2, PNISR, KAT8, NUP54, FLNA, RMP64, DPH1, SLC66A1, RGL3, NFKB2, MAP3K14, MAF1, HSPA8, CSRP1, MAP3K12, RABEPK, ARRDC1, DENND6B, KDM6A, RASSF4, FIBP, GGA2, RAB15, CPNE1, BLTP2, DYNC1H1, MMP23B, HPS4, HAX1, ARSJ, BCL2L11, TMEM116, XPOT, ZNF692, RENBP, L3MBTL2, GBP1, NCAPD2, ZC3H14, RMND5B, EIF4A2, CPNE2, CORO1A, RBM41, H3-3B, CWC15, GRN, NABP1, SLC25A37, GNL3, PPP1CA, EFS, MTO1, ATG16L1, MARK3, MYL6B, PAF1, HMGA1, GPATCH4, TSEN2, TPR, NIT1, TTC3, MPPE1, AP1G1, TATDN1, SARM1, MRPL52, SLC20A1, ITGB1, SASS6, ENO2, USP14, WBP1, NDUFS2, ZZZ3, GIGYF1, SUGP2, MORF4L1, SYNM, TIMELESS, NUP85, BBS2, PLPPR3, DPP7, PIAS3, HMG20B, NOMO1, RNF215, GSDMB, CROCC, GGNBP2, TBC1D10A, CACNB3, PTCD3, LGI4, CTDNEP1, TIMCC, MANBA, CALM3, EIF3B, TNNT2, SPRYD3, PIGA, PLAT, NGLY1, DENND4B, ALKBH2, SH2D3A, IL11RA, MAN2B1, BCL3, RPS17, GDPD3, SETDB1, PDXDC1, AKNA, CLCC1, JMJD8, UCKL1, SALL3, TEP1, MAPK15, SPG7, GCDH, RNF40, ABHD17A, KRI1, VWCE, PPP4C, RNF214, HRAS, BAP1, RPP30, PLSCR1, RANBP3, HSF1, CAPN12, TFPI, LMOD3, SLC75A1, KATNBL1, METTL25B, DDX39A, ARHGAP27, TUBA1B, ADGRB2, PDZD11, MBP, IRAK1, NPHP1, THOC6, CAD, FURIN, DSN1, ANKRD54, ZYX, NGDN, TMEM132A, PNPLA6, MCM9, TRABD, MCF2L2, FAM3A, SRRM1, ITSN2, U2AF1L4, SGK1, ZCRB1, CLK4, PLPBP, ANO7, KIAA1671, DMKN, EXOC3, MIF4GD, UNC119, LRAT, SH3TC2, ARHGEF18, DDX56, LAMA1, LGALS9, SEPTIN7, ALDH16A1, ARHGEF1, YWHAB, PPP2R2D, TSPAN31, MRPL55, KDM5B, GRINA, MTHFD1, HCN3, VPS52, FSTL3, ENTREP1, CDK10, SPATA20, TCAIM, ACVR2B, MED23, ANKRD11, TMEM98, MAP7D1, NOP16, CREB3L2, ST3GAL1, DGKA, DCAF11, RPL4, NISCH, RAD54L2, CHCHD5, IMPDH2, EYA1, PHLDB1, MTF2, PABPC1, APEH, APEX1, CENPX, MCRIP1, TMEM91, TOX4, NT5C2, TFAP4, IBTK, MIB2, TNFAIP3, TCF4, GPS1, MSRB1, DBNL, SUPT6H, CCS, CHMP1A, MKRN2, COL6A3, ATG16L2, MKNK2, C14orf93, CTC1, DRAP1, DDX47, DZIP3, EFCAB14, SAT2, CCDC136, MED13L, CCDC90B, TAF6, STAT3, NEURL4, NPC1, NCAPH2, WDR83, CCN1, NPEPL1, OCEL1, BAZ2A, MAT2A, THOC5, RSRC2, CCDC28B, DGAT1, CBARP, CEP164, CHCHD7, NECAP1, GALT, CMYA5, PREX1, MFSD2A, INVS, KLC2, CSNK1D, SCYL1, ARL8A, HADHA, LMLN, PRR19, ORMDL1, EIF2B4, FXR1, PAXX, SGSM3, KRT8, ATPAF2, BPTF, MTG1, REX1BD, ELP1, ZGPAT, THBS1, TPM1, CFAP119, USP2, GSTZ1, NME3, DKC1, CLU, PARP1, POLR3C, DYNC1I2, TRIP6, WDR6, WDR11, CEP104, ZNF160, BPHL, PSMC1, ETV4, HEMK2, RIOK3, CEP350, ILKAP, CCDC57, COPS5, RIPK1, EDC4, ARHGAP26, SUN2, IFT43, COPG1, HAGHL, MYO18A, TMED9, DVL2, TRIM66, TAF15, INTS3, CERT1, STXBP2, BIRC5, TJP2, SMYD2, GPC1, EEPD1, NR2C2, RFC5, HAUS7, PNP, FBXL22, DHX57, MACROH2A2, RNASEH2A, GSTP1, ATG9A, PFDN5, CACTIN, IFT172, RPS18, LZTR1, ECI2, ECSIT, KLK5, LAMB2, HSD17B4, GIT1, ACAD8, GRIN2C, PXDN, ARHGDIA, CD72, LAG3, MAP1LC3A, WDTC1, UBA52, BTBD19, SLC52A2, UHMK1, MLF2, POLR2I, VARS2, SETD6, HARS2, STRIP1, CCNL2, LIMD2, DDX3X, TSC2, NSD1, RLIG1, RCCD1, CALCOCO1, U2AF1, RMC1, ACP6, USF2, SEPTIN5, EIF3F, NCKIPSD, AKT2, ZNF276, MRRF, SLC48A1, CENATAC, CARD19, RELA, TSPAN4, RPL12, OST4, SLC33A2, APC2, RNF44, SERAC1, IL1B, GET1, SNX32, RRAS, RGS12, NECAP2, UGP2, CDK18, COMMD7, SUN1, DVL1, VILL, TFR2, GPAA1, LRSAM1, AP3D1, ARHGEF16, METTL3, DDX11, MYRF, ASL, RGS4, RAB3IP, AAAS, SLC35B1, MOSPD3, COX4I1, ACAA1, ARHGEF40, HEMK1, GBA2, BCKDHA, WDR90, SH3BP2, TCEAL4, CTSL, CCNDBP1, TECR, AACS, PPP5C, ELOB, MAMDC4, TSLIG3C, PLXNB1, TEDC2, SMPD4, TROAP, HSPD1, NOL11, SCARB2, ABTB1, IQCK, DPEP1, TPP1, ACBD4, DET1, WDR73, ITSN1, AKR1B1, NXF1, USP11, ATP5F1D, MRPS18A, RPS4X, POMT1, PIK3CA, CLPTM1L, CERS2, MYBBP1A, SORBS3, COQ10A, NPRL2, SCRN2, ARAP1, HMGN2, PFKL, MCOLN1, EIF2B5, HMGN1, HNRNPU, SERPING1, KPNB1, MCRS1, RBM25, AMBRA1, EMD, RNF123, PPT1, TUBB6, NCAPG2, RPS6KB2, ZNF383, PORCN, MAN2A2, PFAS, RPL30, FCGRT, ARPC3, EEIG1, B9D1, TOM1, ACAD10, HELZ2, ZDHHC13, UBQLN1, NPIPA1, ZFPL1, SYTL1, NACA, ROBO3, C8orf58, UVSSA, MECR, NCOR2, ERCC3, SLC27A1, CNKSR2, PITRM1, MGAT4B, PRPF39, EEF1D, GGA3, DDX3Y, KIF12, OBSL1, RBM3, MDK, SCFD1, SSC5D, VPS28, TUBGCP4, TMEM150A, SLC5A6, BSDC1, GCA, ITGB1BP1, RPL9, NBEAL2, SLC25A11, EOGT, GNPTG, RRP8, REPS1, ABCF3, KCNMA1, MRPL28, DEF8, TUBGCP6, PIGT, PNPLA7, COQ8B, FBXW5, CLTCL1, RC3H2, MAP3K7, IDH3B, STUB1, ARF1, NUP160, ABCC5, PKN1, NAGK, MPV17, RPS27A, CREB3L4, RACK1, ANKRD13B, TACO1, UBE3A, LEMD3, LARP1B, RAD23A, RSL24D1, SF1, NRP2, SF3A2, RPAP1, VARS1, CCHCR1, DPY19L3, ZNF154, CAMK1, RPLP1, ZNF317, ACP2, PTGES2, COLEC12, CSF3R, TBCE, RAPGEF3, MTCH1, POLR1C, CREBZF, SAFB, SYNE1, RGS11, DYNC2H1, NEIL2, PRC1, ARHGEF4, CCDC14, ZSWIM8, SPEG, PRKCSH, CTSC, CHTOP, ANXA6, WDR55, SPAG5, CPNE3, HNRNPA2B1, KIF2A, AMD1, ARHGAP33, DCTN2, QKI, NME4, FAM135A, TNS2, PLK3, STRN4, NDUFA5, CERS4, SMARCB1, PIGO, CXXC1, PPP1R12C, SIRT7, MAGOHB, ECEL1, COMTD1, ACTB, DPF1, SREBF1, FAM76B, POMT2, ASIC3, GMPR2, NEK8, DDX55, SPATA7, PPFIA4, POR, RHBDF1, PI4KA, BIRC2, GLG1, UBXN11, ALPK1, POLM, SART1, RTF2, HSD11B1L, PCSK4, MYL3, MBD1, TIMM10B, NUCB1, L3MBTL1, NABP2, RSKR, NAALAD2, UAP1L1, DHX8, COL25A1, AARS1, ARF5, HECTD3, TDRP, ATP13A1, TRIM41, GPT, TMEM80, IZUMO4, MRPS24, MAPK8IP3, TSTD1, BCAM, LMF2, TMX2, DNHD1, NEU1, AGER, ACADVL, WDR74, METTL23, RAB4B, NUP35, CFAP20
